Gene lists read by software from the paper's tables and supplementary files (Rummagene). Names were converted to human gene symbols, whatever the organism studied; row order is not kept.

Genes (417): RNF152, ABCC8, LOXL1, EHD4, SHROOM4, TLR4, AMPD2, LIMK2, SEMA6C, STAT6, HHEX, NDUFA1, SNED1, SYDE2, SPRED2, TMEM26, FCGBP, CNTN1, NKAP, ACOT8, NFKBIZ, MRPS21, PLEKHG3, HLA-DMA, MOXD1, SHPK, SELENOM, PTCHD1, ECRG4, TLCD3A, ZBTB47, CHD5, LGR5, ROMO1, PEAR1, MFSD12, FLI1, SSTR2, CA4, PPP2R2B, RTN1, SH3RF3, FHL1, CHST13, VEZF1, TNK2, HUNK, TICAM1, CD83, GJC1, USP44, CRTC1, FGR, DUSP5, HPS4, TCF15, NPR3, ZBED1, GHDC, ZNF362, NFIC, WNT5A, HOXB4, KLF4, SLC29A1, TPPP3, PITHD1, MAGI1, ACVRL1, CLK2, RNF19B, LMX1A, ARSA, LOXL3, ADGRG6, PDGFC, PERM1, FAM107B, SKI, PATL1, CHRD, HCLS1, SPEG, OPTC, LMOD1, SDHC, MTCL2, SLC16A9, CRIP2, CHMP4C, SPART, RASSF8, PLXDC2, GAB3, DCTN2, IRF2BP2, SLC1A6, ARHGAP45, TRADD, HHLA2, EXOC3L1, SPRY2, PLPP5, ERO1A, SCARA5, UGCG, RNF215, TBX2, GJA5, DAAM2, HPSE2, BRD4, SGSH, GMEB1, MTMR11, HYAL1, ARHGAP25, PLEKHO1, EBF3, TTC7A, ETV6, TMEM100, IGFBP2, NFASC, TMEM245, EXD2, ADSS1, CTIF, IGFBP5, CDKN2C, PDE8A, ENPP3, NTN1, ZNF366, CCDC61, DIPK2A, HDAC4, SLC44A2, CAPN2, MYOC, NDUFA2, GATA2, ADGRF5, NLRC5, ELMOD3, PITPNM1, SHE, AFAP1L1, NR3C1, NES, SYBU, THRA, TSPO, DUSP3, BCOR, CDC42EP4, ACKR4, MECOM, TSPAN18, RIPK1, MGAT3, HOPX, IDUA, HOXA3, KCNQ1, UNC13C, HELZ2, HPCAL1, LRP6, TECPR1, HLF, ZBTB18, NAALAD2, CIDEC, SLC71A1, DAAM1, KAT5, SLC37A2, CHMP2A, HOXB5, HEG1, SLC2A1, CSPG4, CNTNAP1, CREG2, RGS1, TNFRSF11A, GATAD2B, MDFI, ZBTB2, POGLUT3, HYAL2, IMPA2, MAPRE3, AKT3, EXT1, ARL8A, TAPBPL, GUCY1A2, PAM16, PLEKHG5, PLEKHH2, RC3H1, ADGRL3, PCBD2, ZCCHC24, PDIK1L, PRKAR2B, EPB41L4A, PTPN9, HECA, KCNE3, OSBP2, TLE3, SLC25A29, TP53I11, ASPN, PLEKHN1, CREM, HOXB6, KCTD12, PTGER3, KANK4, S1PR1, ESAM, GTF2E2, FLT1, BMI1, B3GNT9, RUSC2, CHSY1, EPB41, RALGAPA2, GRIK1, NFIX, TMEM119, RPH3A, DUSP6, MT-ATP8, BCL2, ST8SIA4, SNAPIN, ARL6IP4, SEMA3G, RAI1, DHRSX, MCAT, UCKL1, MAST3, LIMCH1, POFUT4, RAB40C, UBASH3B, RAB11FIP3, ILDR2, CFTR, MAPKAPK3, PDGFB, PARVG, SYDE1, KLHL3, GADD45B, COMP, TET2, ADARB1, NPDC1, PHACTR2, ST6GALNAC6, ADAMTS15, OLFML3, MRPL54, SIRT5, MS4A15, MYO1F, PLEKHA2, RGS14, ACVR1C, RAC2, WSCD1, LMCD1, RCSD1, ABHD12B, MLLT6, GFRA2, CADM3, GPR157, LRRC8C, VEGFA, DDHD2, RGS4, PIK3R6, TMEM167B, ITPR3, FMNL1, FBXL8, FES, OSR2, RASL11A, SPRY3, UNC93B1, TMEM204, CDC42EP1, PPP1R9A, ZNF710, MTSS2, RGMA, RET, NUAK1, CCDC126, TBC1D16, BMPER, DNASE1L3, CHAD, CANT1, LRRC32, ANKS1A, NTN4, ACSS1, ADAMTSL2, CFAP97D1, DOCK4, HIP1R, MEGF10, EDEM2, C1QTNF5, ZHX3, TCF4, PLIN1, DUSP23, AP3S2, COQ4, CENPV, PLCD4, RBP7, SYTL4, PIN4, LAMTOR2, NHSL2, ARHGAP26, COL28A1, DISP3, IL15, SOX18, ATRAID, COPS9, APLNR, KLHL6, ADGRA1, IL17RC, ZBTB7A, MGMT, ERG, MPPE1, DIPK2B, PLEKHB1, LDB2, ZNF746, MICAL1, ADIPOQ, GLI3, PRDM16, XYLT2, JMJD8, MEOX2, ZNF652, FHOD1, GALNT18, RARA, ZCRB1, ZHX2, RPL36, ZFHX4, SUMF1, UAP1, MYO1E, RUSC1, MYO1G, NCKAP1L, PPARA, BCAP31, KLF10, CD3E, SYNPO, PLCB2, NEU3, LCAT, TTC31, AS3MT, FAM20C, FAM110D, TCF7L2, CBFA2T3, TMCC1, CAPG, HOXA4, PCSK2, SLC4A2, NELFE, ZNF740, MTCL1, P4HA3, PRKAB2, MFAP5, FABP4, DEF6, LCP2, NDUFS2, F8, PPP1R1B, LMTK1, ARHGEF9, PLAAT1, ANG, KIAA0040, PLCD3, GAS2L1, TIMM13
Column: 12864_2019_5801_MOESM3_ESM.xlsx-free-Unnamed_1

Genes (1653): AIMP2, CDAN1, SPRTN, SLC47A1, NAA40, KIF4A, MRPL53, ASAP2, GTSE1, BTG4, SGO1, DCP1B, RERG, MRPS18A, KLHL27, CENPE, PLK3, PLXNB1, NDUFAF2, FYB1, EIF2B3, DNM1, CDK14, E2F6, AATF, GRHL1, PIEZO2, PDCL, SEMA3C, TM4SF18, MED31, ATP8A2, AVEN, GDPD2, UBA6, PAK1, RPS19BP1, ANGEL2, PIP4K2B, IGSF3, DENR, DHX57, SNRPF, RNF25, B4GALNT4, SEC22A, GEMIN5, WRN, MRPL48, SPAST, YRDC, SKIC8, ASZ1, FAP, UHRF1, TNFSF13B, PTPN14, XPNPEP1, DYNLT3, KLHL13, MTFR2, AMOTL1, ASF1A, BCL2L13, SOCS6, PMS1, FYN, RPS6KA5, GALNT11, MRPS33, MPZL3, IPO8, HOMER3, CCNF, ZDHHC21, NAA16, SEMA3A, PCGF6, BLOC1S4, LRCH2, GFPT2, NCDN, PPRC1, CCNE1, TRIT1, CCNH, DYRK1A, DCLRE1A, CCDC25, IMPA1, SHLD2, RAD54L, DIS3, TRIAP1, IPO11, GRAMD1B, NAT9, ABHD13, ODF2, NOM1, FARSB, BLOC1S6, THSD4, IGSF21, SLC46A3, BUB1B, CMKLR2, CYRIB, RPL22L1, BLTP3B, FPGT, CDK5RAP1, BRPF3, TENT5C, PSME3IP1, TAF7, MRPL15, HDDC2, HSD17B2, AP3B1, UGGT2, ZNF711, EAPP, ENPP4, ATG4A, SPDL1, PBK, TIPRL, TTC27, IGHMBP2, APLF, ZNF622, COQ3, STRIP2, PRKCD, SUPT20H, BTBD2, ESCO1, CDCA7, LIG1, PANK4, PLA2G15, ACYP1, HAUS2, MED21, TERF1, RFXANK, TADA3, WDR59, FOXP4, TCAIM, ATP9B, XPNPEP3, NUTF2, CCDC3, CASP2, CENPI, ACTR5, INPP5F, SKP2, BTBD6, ZBTB1, NUP58, IKZF5, POMGNT1, UFSP2, C1orf35, IRAG1, EXOSC8, MRPS9, MTHFD2, PYROXD1, CLEC16A, SLC25A42, DROSHA, SCARB1, MRPL1, ASNS, PSIP1, USP43, IRAG2, SDC4, MDM4, GALE, TAB3, LYPLAL1, B4GALT6, WNT16, GNPDA2, CNOT6L, NUP54, USP31, PHF10, CPSF4, STIL, ASB3, NCOA3, BORCS5, CHRDL1, RHOG, ECD, CCNO, RNPEPL1, KLHL20, RBX1, TMEM175, CRYZL1, UBE2V2, MEMO1, PWWP2A, PFDN4, LRRC45, SLC6A17, RAB32, TMEM209, MTURN, DCUN1D4, HECW1, GNG10, UXS1, ATP11A, MED15, CCNA1, FOXM1, COMMD8, SGSM2, BAG2, RBPMS2, MFSD11, EYA3, ERMP1, FAF1, COP1, UNG, CASTOR1, ATG5, GREB1, RBBP8, CYP11A1, MRPS30, SELENOK, ST3GAL6, C9orf78, TIMM44, KIF21B, PGM2L1, CCDC71, NDC1, RBM38, AGO3, STK24, TTLL4, NANOG, DNASE2, SFXN4, RAD17, ADAMTSL3, TIMM22, FCF1, CEP104, VPS50, GET4, SUFU, DHX40, CHTF18, DOCK5, PAIP1, PIGN, LAPTM4B, ZNF106, GAK, CDC20, TAF13, CSGALNACT2, CLCN6, PRMT7, SGSM3, AAAS, FAR1, SLC39A6, NCAPG, CTPS2, ERC1, SIRT6, UNC5C, PLAA, BUB1, TSN, SCEL, ASPH, SLC7A6, DSCC1, NDRG3, PPIH, MTMR4, MINDY3, GTF2B, MRPS35, TICRR, STAM2, NOL11, PGM3, IFT46, NANOS1, GRIN2C, ASB6, NME3, TSEN54, TCTN3, OGFOD3, PHC1, MMP9, TRIM23, KLHDC4, RABL3, STRBP, CRYM, PPM1E, LARP4B, REEP2, ORC1, RAB31, POLR1C, CCDC127, ACSL3, VPS54, LARS2, PLEK, RNF151, MED4, PCDH8, CTC1, POLR3E, CYP19A1, CNOT10, MRPL47, OMA1, SHANK2, SECISBP2, KATNA1, SEPHS1, DNAL4, LRRFIP2, GTF2H5, CC2D2A, SOCS5, FOXK1, WDR25, EXOSC2, FBN3, PRMT9, SDAD1, C1QTNF2, NUP37, MAP1A, ACAP3, MRPS31, WDR48, ZBTB48, DPT, GNA12, EIF2A, NPNT, ARHGDIG, CKAP2, FEN1, GID4, BUD23, PIP5K1B, SNRNP48, FRAS1, TEDC1, MSX1, UBE3C, CHAF1A, DOCK2, NOC4L, AURKA, ANKLE2, TAF11, NAT10, COG6, IFT140, MTA3, SRBD1, ASPM, PDE4DIP, SMURF1, CACNA2D1, DYNLT1, VTA1, NIN, MACIR, CNNM2, GRPEL2, ELAC2, MRE11, ESPL1, SLC9A7, TBC1D9, ABCA5, RBBP7, TAF5L, AXIN2, LMNB2, ITGB3, NEFM, ERI1, CADPS2, VPS18, PUM3, MFSD6, CNTRL, NKRF, PDLIM3, CYLD, UBE2G2, FANCL, CUL1, DUT, TTYH2, MME, CCNK, TMEM121, HMCN1, BRIX1, ST3GAL4, TRNT1, EED, MSANTD4, WDR35, SMARCD1, SHROOM2, PLK1, MED12L, ZPR1, MAK16, COMMD1, IL13RA1, SFRP2, LRRN4, PRUNE2, UBLCP1, IFT122, ENY2, CHMP1A, TAF8, BBX, RALY, FAM114A2, EOMES, C1QTNF1, KLHDC1, WDR36, TRMU, CAPZA1, DAZL, ZFAND6, TTC21B, VRTN, PIGU, RPAIN, LRATD1, TUSC2, AGGF1, ASCC3, TGDS, NIP7, TCEA1, CSTA, INPP5E, SMOC2, ZFPM1, SPI1, RILP, NECTIN3, MAP2K2, UBE2E1, HPF1, CENPF, SLC15A1, RANBP1, DPP8, NCOA5, ZBTB7C, TBC1D5, ALDH1A3, NGFR, SYNPO2, DESI1, SCAMP4, TRAF6, ABCC4, SLC35F6, UBE2B, TPX2, UHRF2, TRERF1, HSPH1, UMPS, DDHD1, CD9, TPST1, DNAH7, CCDC51, MRPL32, RAB11FIP5, BLTP3A, MANBA, MAP1LC3C, ADAMTS6, PLA2G4A, ELOVL7, SVIP, POFUT2, WRAP73, ANKRD44, DNAJC27, SEMA4B, CRB2, NARF, STXBP6, PABIR2, RNF6, FREM2, EMG1, PASK, IFT172, BFAR, CCDC43, TAF1A, NRSN1, FNIP1, PDK1, POLR1A, CEP192, GLIPR2, MASTL, CEP97, ARFRP1, CWC25, FGL1, GEMIN2, RNF149, DUSP14, PPP2R5E, FUCA2, RPAP1, VMA12, H6PD, EIF2AK1, WDFY4, ING3, BNC2, CWF19L1, ARL8B, EZH2, ATP2B2, NOL8, SPSB3, SHTN1, KLHDC3, UTP15, MAD1L1, SURF1, DGCR8, ABCB7, DAP3, NEURL1B, RBM45, TRIP4, TIMM8A, ACTA1, KIAA0586, MRPS23, DDX31, BANP, GTF2H3, FUNDC1, PRPF38A, TTC8, CYB5R4, HSPB2, ENTPD1, QTRT2, SHROOM3, MCM4, ACTL6A, CEP85, CCNB3, MTF1, MAGI3, PRPF4, NCAM1, MTERF3, ENTPD4, DCPS, CDC34, ST14, OXR1, ZSWIM3, PLIN3, PEX3, PLCE1, GPHRB, CFAP221, ZNF521, COL2A1, BICC1, FHIP1A, HAGH, EDRF1, ARHGAP12, XPO4, N4BP1, RFT1, CLBA1, C17orf75, CEP162, ABRAXAS1, RFWD3, HSDL1, RRP12, PMS2, COL4A3, TLE4, SLC45A4, FAM114A1, ATAD5, TIPIN, KNDC1, LIPG, CEP57, SLITRK2, MIPEP, TRUB2, RFC3, CLSTN3, SP4, SERPINI1, KBTBD8, DIP2C, PARP8, ZNF276, MAD2L1, DDX10, USP38, MCTS1, RBP5, TTC7B, DDX47, BRD3, POLR3B, POLR3A, AAK1, SLIT2, ARMC6, CDKAL1, MED16, GSTCD, PATL2, KIF23, DEPDC7, ARMH4, EPN3, PDCD5, NOP16, GTF2H1, ZBTB38, CASP8, AFTPH, TRUB1, HSD3B2, DIABLO, ST3GAL5, TIAL1, FBXO33, ORC3, AMH, UBE2D1, DCUN1D1, BRF1, HAT1, PDXP, HTRA3, RNF126, MTHFD1L, EZR, LZTS2, PTBP3, SYT11, CIT, ACTR6, ZUP1, COIL, PARD3B, NHP2, UBE2W, BLNK, DLG5, L3MBTL2, WEE2, MCM5, CENPT, TYSND1, SMS, TTLL5, ROR1, CHRAC1, LONRF1, TMTC3, DDX49, MCM3, COL4A4, SEMA5A, CCDC88A, TMEM62, SRM, RYBP, UCHL5, CCDC6, CCDC186, CAPN6, ETV5, MED7, FBXO21, ZNF706, EPS15L1, MTRF1, PIAS4, DSN1, IFT81, TENT5B, INPP5J, PHF6, AGPAT4, TRAPPC9, RIMS1, STK38, BARD1, PGAP3, MZT1, MIOS, ZNF142, B4GALT5, ETFBKMT, NALCN, CCNC, CSTF1, TRAIP, DUS2, LPAR2, SLC20A1, MTFMT, ZMYND19, LRRC40, TXNL1, EDC3, MCTP1, CNOT9, ARHGAP40, NOP14, SCAMP5, ANKIB1, FOXN2, LHCGR, CASD1, UTP25, KBTBD4, EIF2B1, WDR53, SLC29A3, TM7SF3, ZAR1, CETN1, BCLAF3, PCID2, CHL1, VPS37A, PARP9, NFIL3, PTPN13, SGMS2, QSOX2, LANCL1, RUFY3, CDH2, KNOP1, CNOT4, PEX5, SNAP47, PRSS35, SEC61A2, NAIF1, SLC44A1, ARMC8, TFRC, HPRT1, TES, TENT4A, F13A1, INCENP, HAGHL, NUP107, VCAN, GDAP2, GPR37, URB2, ZMYND8, UBE2J2, POLE2, TAF5, SNRNP40, UTP3, ZFPM2, ALG8, DGKQ, SNX13, POLR2H, BCHE, ADAMTS19, ULK1, POLD3, INTS15, PTPRK, TDRD3, STXBP5, ADSS2, ELP2, BTF3, MAML2, GAS7, DMD, WARS1, CHN2, PITRM1, RAD51, GRAMD2A, PDPR, HMGB2, SURF6, KIFAP3, OTUD3, MRPL13, GTF2E1, MRPL21, SLC9D1, CASP8AP2, ATPAF1, RFX7, CELF1, KICS2, MICALL2, RTEL1, LRIG3, RBM15B, EIF4ENIF1, RRP7A, RAD18, CDK2AP1, SLC25A15, NMD3, PSMD14, NUP93, ERCC6, TMED8, CXXC5, CCDC167, STK11IP, PRKAA1, NR0B1, UQCC1, COX10, REXO4, PMM2, NUBP1, PHAX, RRAGD, SLC30A6, TANK, SSX2IP, HHIPL2, ATG4C, WDR19, DPY30, TMEM101, ZRANB3, NACAD, BTBD9, TNFRSF11B, EXOC5, ZC3H14, ATMIN, ZCCHC17, GLT8D1, METTL14, CTNNAL1, SMARCD3, NCAPD2, SLC66A1, EEF1AKMT1, NVL, CDR2, ARHGAP11A, LLPH, IQCE, MYCL, SLITRK4, KIF18B, FMNL2, TBCK, CSRP2, MRPS22, DDX52, SLC25A16, ARNT2, WDR18, GTF2I, PACS2, RSL1D1, SUGP2, AVL9, SLC16A6, BPGM, BIRC5, RECK, ATR, MAP2K4, CUEDC2, NPTX2, DMXL2, EXOSC7, NAE1, NEK2, PRKCA, TDRD7, LPAR4, TUBGCP6, ATG12, PPM1K, TTC4, SPRYD7, DDX20, AGK, PIP5K1C, GTF3A, NFYB, SNX30, SINHCAF, ANKRD52, UBXN2A, PLS1, CXCR4, GXYLT2, FNDC1, TSNAX, NUP155, INTS10, TRAF2, CENPO, FGFR1OP2, PTPRN2, DNAJC9, CNEP1R1, ZNF830, NASP, STON1, MYBBP1A, UTP11, ZWILCH, ROBO1, AFG2B, PTBP2, ESCO2, TDRD15, BMAL1, FBXO25, UBFD1, CSPP1, MED8, GXYLT1, FOCAD, CHGA, SUPV3L1, TMTC4, NSRP1, HEATR6, PPIC, KIF20A, OBI1, HSP90AB1, PGS1, SMC6, AQR, PDCD2L, PRR14L, CDKN1A, SLC13A5, KPNA2, ANKRD28, USF3, NUP43, NCKAP5, MRPL46, MYBL2, METAP1, MLEC, KCNK2, ITGA8, IFT52, MKI67, APIP, GMFB, TADA1, NPTN, HEMGN, CCNB2, BRDT, SPATA2, CCNT1, RPS6KA3, SNRPG, EFCAB14, PPP2R3B, C6orf132, C1orf159, AP5M1, PAK1IP1, ARL2BP, EMC2, LMTK2, R3HDM4, ADGRA3, HPS3, ABI1, LANCL2, TOP3B, NABP1, LDAF1, GOLGA5, EBNA1BP2, MNAT1, TMEM70, SPATA6, DCBLD2, OTUD7B, RIF1, DCAF7, SNF8, NUDT9, CCDC134, PCNX4, BIVM, BORCS8, PCNA, FAM204A, PDE3A, POLR3H, CYP20A1, EMX2, CCDC14, KRT14, RAB6B, PARP12, UCHL3, PRDM4, RECQL5, DNAJC11, RFC5, WDR4, KIF15, TMEM169, MAPKBP1, MAP1B, C1orf174, MED10, TRAPPC12, MPZL2, ATG3, HSPA14, SH3TC1, RRP9, FASTKD2, FAM162A, SMCR8, IMP4, TCEA2, ANKRD27, ME3, EPG5, RRP1B, TMEM38A, SEC24D, ZMYM2, DNAAF6, ANAPC7, KLHDC8A, SIVA1, ZFYVE19, HEATR3, PCCA, RPS6KC1, PYCR3, SMARCAL1, TULP3, PKP2, WWC1, CERK, TDP1, KCTD20, MYO1H, NPRL3, TTF2, IFFO1, ANO10, PPP1R8, GALNT2, TMEM201, LNPK, OSBPL2, TCTN2, PDE5A, LSM14B, RAB8B, NFRKB, TRAF3IP2, GYG1, AARS2, CORO1B, LCMT1, METTL2A, BRCA1, ABHD17C, LRRC28, CORO2B, CBR1, VAPA, CAMLG, PRKAR2A, MRPL39, NMT2, NUF2, MSH2, STX18, CYP17A1, ARHGAP10, SERINC5, SMYD4, SOD3, EIF2AK2, EEIG1, SIDT1, CMTM3, IQCJ-SCHIP1, FRMD1, CHCHD1, GPR137C, TUBGCP3, RCC1L, HECW2, CPTP, CCZ1, CHMP6, PPP2R2D, YWHAG, GTPBP10, MCC, PHLPP1, ARL13B, NSUN2, CDK1, ANLN, PDZD11, RFTN2, POLR1E, EIF2B5, EXOSC9, PDCD11, SLC25A14, DDB2, NAA30, MAD2L2, PDCD2, WDCP, SPTLC2, RPF2, TPCN2, IFT54, TENM4, ODC1, PTPN4, CIAO3, ASAP3, KIF3B, ATM, RPA2, RUVBL1, CACNA1H, NUP133, STXBP3, CHD1L, MAP2K3, ZP4, GRB10, ZDHHC13, DPM1, C6orf52, FAM13B, GLI2, MAD2L1BP, KLHL2, CAMSAP1, TAF9, POLR2D, ERAL1, DERL2, PPEF1, IDE, ZNF516, CBX7, CISD2, PRADC1, PTPRF, TUBAL3, GATA4, TENM3, USP53, COX7A2L, PKP1, CCDC90B, SYPL1, ATAD2, LMBRD1, IMPDH2, TMEM167A, NHSL3, PRKAG2, DHRS7B, PARM1, TRAM2, SPICE1, WDR3, C1orf21, TARS3, SNX19, RINT1, MPHOSPH10, SLC35G1, MCM6, TRABD, EPC1, MAFG, PIK3R4, AASDH, SARNP, STAR, HEATR1, SLC7A6OS, POLR1F, NEFL, NUDCD1, MICAL2, MIS18BP1, WDR5, CADM1, GSTO1, DTNA, LTBP1, SASS6, GUK1, GPR161, THUMPD2, RPF1, WNT4, GSDME, SLC19A2, CUBN, GATD1, FARP2, CPOX, CDK19, MIEF2, TRAPPC2L, DHX37, TTK, NEO1, ZC3H12A, SENP1, ECT2, PIP4P2, RNMT, ZDHHC17, LARGE2, PEX10, TLL1, TBC1D7, CDH3, VAT1L, METTL16, NUDCD2, DESI2, DNAJC21, ESRP1, MSL3, VMA21, FAM174A, TMEM170A, TSEN2, CTNNBL1, MRPL23, YEATS4, RCHY1, TMEM168, TMEM47, ARHGEF10, BCL10, INTS12, MTIF2, LEO1, NFXL1, C1D, SALL4, GINS1, RRP15, CCDC77, SHC4, AREG, SNX16, SIAH1, MCM2, ALDH1A2, SMURF2, LMO4, ZP3, DYNC2H1, LRRC41, ZFAND2A, DLGAP5, DSP, NDC80, PPP1R12B, PSMD10, EME1, FSHR, CHM, MCU, NR2C1, RICTOR, BACE2, AGPS, NEDD1, PGR, SMPD4, RTTN, SHQ1, COQ5, PARN, COG7, OSTM1, SNCAIP, RIOK2, ICE1, G2E3, RFC4, EPB41L3, ASNSD1, ATRNL1, ZBTB11, E2F7, PTPN1, CBL, EFNB1, EXOG, RPA3, UTP4, TOM1L2, MTMR1, NSUN5, USP28, ASCC2, BTBD10, INTS7, ITGA9, CFAP97, ZBED4, POLA1, PLPP4, TSSC4, CCP110, EFHC2, RAB8A, TIPARP, TMEM260, RRP36, DCPH1, TBPL1, LONRF2, GMNN, MYO5B, DNAAF10, DDX59, BCDIN3D, TOP1MT, EMC8, NTPCR, B3GNT2, ARHGAP28, ARG2, HACE1, CRCP, RIPOR3, ADA2, UBN2, FOXL2, KAT2A, ESS2, ZCCHC10, GPD2, THAP5, CSTF3, MMP17, TNPO1, IRF6, FGFR3, ATXN3, CKS1B, HMGXB3, MMRN1, NELFCD, DISP1, STX17, ZNF518B, TFDP2, AP4E1, JCHAIN, EIF4E2, ATP6V1H, ILKAP, MRPL3, RWDD1, FLRT2, SLC30A1, FANCI, NUP160, MRPS5, USP30, LMAN2L, MEAK7, SLC35F1, RBM24, NAPG, PLEKHA3, BNC1, MRRF, LZTS1, WT1, LURAP1, DBF4, GPRC5B, ZNF628, RUFY1, DYNLL1, MRPS27, CDC123, SPECC1, STK17B, PITPNA, TSLIG1, LETM1, SH3GL3, EVC, NEDD4, HINT3, RPAP3, APRT, CAPRIN2, DCAF13, CDK5RAP2, ZNF407, MATN3, P3H3, TWNK, SEC11A, ACBD6, RBMX2, JAKMIP2, HSD17B7, ELMOD1, VEZT, HDAC3, GEN1, CASP3, FNTA, ARHGEF28, ZP2, CCBE1, HGSNAT, POMT2, MED27, ANKZF1, CDC45, SLC4A1AP, SGK2, TRIM2, ATP10A, WWC2, TCP11L1, PARL, SEH1L, FHL2, NUSAP1, KPNA7, ZSWIM5, NOL10, CPAMD8, PEX14, FOLR1, ARL5A, RIOX2, PDZRN3, CEP290, FBXO5, BMP15, DICER1, GSS, DNAJC5, MED28, KIF2C, NCLN, MPI, NCAPD3, ZNF639, IGSF10, MLH3, SLC30A9, B4GALT4, TBC1D14, TAB1, DDX18, POMP, TSHZ3, RIOK1, POLG, FMR1, ATP6V1A, VIPR2, SRGAP1, C7orf25, NAF1, PLTP, MBD4, RWDD3, WDR24, VTI1B, EXO1, UTP18, MTPAP, ERCC5, YTHDF3, RRM2, PEX1, HEPH, RHBDF2, GET1, EEFSEC, TYMS, MED20, CORIN, RPUSD4, POMT1, SNRNP27, DTX2, UTP6, BRCA2, NAA35, CYB5R5, LTBP2, DTD1, MRPL40, NRDE2, ERCC4, NSD2, LAS1L, KIF11, ZDHHC7, N4BP2L2, NR5A1, NUP62CL, ZDHHC3, TMEM192, SHPRH, CHGB, TSHZ2, STAG1, RRM1, UBAC1, YTHDF1, NUDT4, CEP170B, RC3H2, KANSL1L, SERPINB2, AGPAT5, CTDP1, SLC4A7, FANCM, OLFM3, BCCIP, SLC45A3, NLE1, GFRA4, PWP1, RAE1, PPIL4, TRAPPC2, KRT19, LRRK1, KATNIP, HAUS6, HAPSTR1, RACGAP1, DSTYK, DCAF5, UBXN6, MTAP, NOC3L, BEND3, PDCD6, ORC2, THOC7, DSE, USP16, FOXO4, RHOT2, CDC25A, REPS1, TSPAN9, SMDT1, NUFIP1, ABRAXAS2, PIM1, B4GALT3, TWSG1, RBL1, IGSF11, WFS1, TRMT10C, SH3PXD2A, XRCC5, STK38L, SNX8, TOPORS, CDT1
Column: 12864_2019_5801_MOESM3_ESM.xlsx-free-Unnamed_7

Genes (266): UROC1, SLC1A1, NADSYN1, APOB, TTC36, MARCO, SEC16B, ALB, AMBP, PGLYRP2, SBK3, CREB3L3, APOA5, MAP3K13, XYLB, HAL, CALML4, F13B, SERPINA10, TIMD4, ADHFE1, F2, CYP2U1, GCHFR, ELOVL2, CPB2, NCEH1, NGEF, CDH1, FBP1, TNNC1, FETUB, AHSG, GYS2, CYP7B1, KIAA1958, C5, ASPG, CPN1, FST, EPHX1, COMTD1, SLC30A10, FADS6, PPARA, STEAP3, PI4K2B, SULT1C4, HPGD, ESRRG, MBOAT2, ESRP2, C6, UGT8, NUDT5, PLEKHA7, CTH, PANK1, ACSL5, SERPINF2, MAP3K7CL, CDO1, FAM20A, MBL2, GCNT7, MASP2, SLC38A3, DMGDH, BPHL, MAP7, UPB1, CYP1A1, MOCS2, BTD, CYP39A1, ABCC6, SEPSECS, ADRA1B, IGFBP1, ADH6, PROZ, ACSM3, A1CF, SORL1, HAAO, CISD1, OIT3, DPYS, DBI, FAH, SPINK7, SLC27A5, SLC38A4, PAQR7, PLCXD1, PHGDH, SDR9C7, C4A, CFI, HGD, AGT, PTS, BCL2L14, FGB, CHDH, HACL1, CEMIP, AGMO, MOCS1, KCNK5, ATP7B, VTN, SMIM14, STAB2, CHIA, F9, XPNPEP2, SLC44A3, HNMT, DHFR, SLC7A2, IL20RA, ELAPOR2, KDSR, SLC39A14, AMACR, GNMT, BBOX1, RBP4, SLC2A9, SARDH, GSTZ1, DCXR, CAMK1D, HRG, SLCO4A1, ACSS3, GANC, SERPINC1, LEAP2, ESR1, PDE11A, SCN4A, TTR, GC, KMO, HMGCS2, RHPN2, HSD3B7, KYNU, CLC, IGDCC4, COMT, ABCB11, DDC, C8B, AP1S3, ANGPTL3, ALDH8A1, SLC37A4, TM6SF2, CYP7A1, TINAG, GPAM, PAH, FA2H, C2, SLC31A1, PRPS2, ILDR1, PLA2G12A, TM4SF4, GPLD1, C8A, CASP6, EDNRB, APOH, PAFAH2, BPNT1, NDFIP2, ECHDC3, MAT1A, ENPEP, FGA, NIT1, ELOVL6, EPB41L4B, HGFAC, IYD, PSPH, CYP1A2, NR1H4, ITIH2, RHOBTB1, ETNPPL, LPGAT1, AGXT, RGN, ACOX2, FTCD, AMDHD1, AGMAT, HAO1, SLC41A3, PIGR, EIF4E3, GRHPR, TMPRSS6, ABCC2, LYG2, CYFIP2, MELTF, IFI27L2, MOCOS, MASP1, WFDC2, GPT2, PPDPFL, AFMID, SERPIND1, PROX1, PROC, SLCO1A2, NME4, SPP2, FDPS, CYP4V2, GPR146, NAXD, SERPINA1, NQO1, CYP2S1, ADK, SLC5A3, METTL27, FGGY, PCSK6, SLCO1B3, STON2, IGFALS, KCNK1, KNG1, FGG, TAT, NR5A2, HABP2, GSTA3, TLE1, GGH, F7, GCH1, SLC26A9, GJB1, MTTP, F10, SERPINA4, TTPA, EHHADH, ABAT, SPR, FYB2, IL1RAP, DIO1, GFRA3, WDFY2, AQP9
Column: 12864_2019_5801_MOESM3_ESM.xlsx-free-Unnamed_13

Paper: PMC6532148 (part 2 of 2)
